Paper: PMC9845257
Gene lists read by software from the paper's tables and supplementary files (Rummagene). Names were converted to human gene symbols, whatever the organism studied; row order is not kept.

Column: fgene-13-1053845.nxml--Gene_ID; fgene-13-1053845.nxml--Symbol
Caption: samples. Furthermore, the top 10 upregulated and downregulated DElncRNAs and DEmRNAs are shown in **Table 1**  Top 10 upregulated and downregulated DEmRNAs in uterine leiomyomasIGLON5RNF144A-AS1PLEKHG4BB3GALT5AC095057.3AL136090.1ST8SIA2LRRC7AL133492.1CACNA1DSTEAP4SQORHPDOXTRCYP4Z2PCLRN1-AS1GPAT2P1CYP4Z1TRIM29MEGF6
Genes (13): B3GALT5, CACNA1D, CYP4Z1, HPD, IGLON5, LRRC7, MEGF6, OXTR, PLEKHG4B, SQOR, ST8SIA2, STEAP4, TRIM29
